Paper: PMC12328819
Source: Rummagene, which extracts columns of genes from supplementary tables. Genes are given as human symbols even where the study used another organism, and not in the table's order.

Column: 41598_2025_8006_MOESM3_ESM.xlsx-Supplementary_Table_2-Symbol
Genes (283): HOXB5, ERP27, LPAR1, ZNF594, ALDH18A1, APOLD1, WDR89, MAGEB6, ARRDC3, H3C2, BATF2, OBI1, TMEM88, ZNF44, MT1G, TXNRD2, CDKN1A, CRADD, G3BP2, IFFO1, LRRC40, DEPP1, STC2, CASP14, CD164, ZNF845, TNNI3, KRTAP2-3, CCL3, ZNF799, BMP5, H4C3, CCL3L3, ZNF41, CHAC1, ALMS1, BAZ1A, NEBL, IL1RAPL2, SC5D, CASP7, GZMB, ZNF404, SHLD2, HMGCS1, DCP2, KIAA1586, CXCL3, ADM2, H2BC9, UNC5B, LMNTD2, ARHGAP22, ARID3B, TUBB3, SYNE2, FERMT3, MYO15B, TRPV2, NOXRED1, HABP4, H2AC17, H4C16, CYP1B1, IL11, NPIPA5, TLL2, H2AC13, ZFHX2, IL24, ANKRD34A, ERO1A, COL13A1, MADCAM1, GPRC5A, CCNC, PDE2A, ZBED2, RASD1, USP45, FNDC11, ZNF25, DYNLT2B, RAET1E, SERPINB9, ZNF563, FCHSD1, PKD2, ZNF607, GAL3ST4, SERPINA3, POMK, JDP2, SLC35F4, TP53INP2, FRK, S100A8, SLC16A9, TCN2, LEMD1, H4C8, BAIAP2L2, ATP12A, AQP3, IL1R1, PIK3CD, IFI44, RASSF10, H2BC13, MMP3, P2RY6, ZNF714, MYEF2, SCUBE2, CXCL8, RAB7B, H2BC18, H2BC3, ZNF613, SESN2, ZNF624, TNFRSF21, DCST2, RNASE7, H3C4, ACADS, CCDC138, WNK4, ZNF248, H2AC7, CCL5, ZNF12, ELFN2, WWP1, G2E3, PCED1B, ETNK2, H4C1, KLRK1, IL18BP, ZNF596, ZNF180, STEAP2, LGI4, ZNF616, GRID2IP, ABHD16B, KANK3, PALMD, TDG, PSORS1C1, SLC6A9, HECW1, C1S, BEST3, ZNF443, DYDC2, C9orf43, USH1G, KATNBL1, PRB3, CXCL14, ECSCR, NFIA, DDHD1, TMEM67, SHTN1, TPM4, TBC1D32, LAMB3, GK5, TTLL9, C3orf18, OSTM1, ARL17B, STX12, CGB8, NR1D1, PEAR1, CORIN, BOLA2B, UPK2, ATP2A1, ECM1, GJB4, IVD, HNF4A, DNAH1, XRCC4, NOLC1, HMGA2, WBP4, NTNG2, TMEM270, HBEGF, S100A9, ZCCHC2, H1-4, MYH3, KNDC1, GPSM3, H4C5, TNNT2, H4C4, PLEKHD1, IL1B, IL33R, KIAA1755, SIRPB2, H2AC14, HELLS, SETD7, CA9, CARMIL2, FGD2, ZNF484, METTL25, PTPRB, SAA2, H3C7, RNF208, C4orf33, LMF1, ZNF658, NUBPL, DCN, PRR14L, CCL4, DGAT2, CCDC14, SPATA17, H2BC14, H2AC4, MAP1B, BLTP1, H2AC12, PIK3R1, CARNMT1, IGFN1, TCF4, CPA4, CDSN, HSDL2, FAM229A, CSF2, NDRG1, MAN2A1, OSCAR, CEP162, PRR15L, KIF17, CEP126, CCDC112, GBP1, ARHGAP42, IER3IP1, CGB7, H4C2, COXFA4L2, TMEM86A, MAPK6, TC2N, ZNF441, GRHL3, ZNF442, TAGLN, STPG1, ARAP2, INHBE, EVI2B, ZNF680, EFHB, ZNF268, CFAP206, ZNF708, ZNF766, ZNF765, S100A3, PIM2, TMEM236, APCDD1L, C5orf63, STX1A

Column: 41598_2025_8006_MOESM3_ESM.xlsx-Supplementary_Table_3-Symbol
Genes (609): TFCP2, DROSHA, OMA1, NHLRC3, MYO1C, METTL26, GOLGB1, CDK11B, FER, GIT2, KCTD17, ARPC4-TTLL3, GPS1, PCID2, PTHLH, SDR39U1, MPRIP, BGLAP, BCL2L13, SAA1, ETV4, CREG2, FBXO46, DCAF10, TM7SF2, ZNF283, OGG1, GFOD2, ST7, UHRF1, MAP4K4, PIEZO1, SLC29A1, PKP4, ATG5, EXOC7, ZDHHC17, EIF1AD, PPA2, CDK10, EDC3, RPL15, ALG13, SLC35A1, PHB2, ZMYM3, SLC44A1, CHST12, OPTN, RUFY3, SMPDL3A, PSIP1, UQCRC2, ST3GAL4, PCLAF, PLEKHG3, PBK, LDAF1, KLK5, MYO1B, FBXO31, TAF1, SMUG1, TCEAL1, RAB28, ANGEL2, STARD13, U2AF1, EPN1, SEC24A, FIZ1, MFF, OCRL, CTSB, BAIAP2, UBE2E1, TMEM144, RNF44, LYPLAL1, THTPA, PLPP2, DICER1, GJC1, CEP164, CNNM2, QKI, ATL3, DEF8, LGMN, COL4A2, DMKN, SLC29A2, TGFBR3L, PRDX5, PABPC1L, ADAM15, GLI3, CD40, IFI27L1, GOLGA7, BCS1L, ELF2, JADE2, EOLA1, TRA2B, MTIF3, TBCD, PILRB, METTL16, CRIM1, MAF1, MROH1, MT1G, NT5DC4, PLEKHA8, SNRPF, TPGS2, NDUFC1, PPARD, DPH5, KRABD5, RAD23A, RFFL, UBE3B, PMF1-BGLAP, FBXL12, CLEC16A, MELK, HACD1, CSNK1E, CNOT4, NSL1, LRRC27, GALE, ZNF343, AOPEP, AFMID, PEX11G, ECSIT, ZNF696, CCDC82, SLC36A1, MRPL51, ZBTB45, FMR1, SEC31A, RTCA, KDM1B, FASTKD2, ARL6IP4, EHMT2, NIPAL1, R3HDM1, OAZ3, CTNNB1, MAPK7, TRIT1, POC5, RNPS1, TMEM245, HELZ, RNFT2, GNAS, SERF2, NKIRAS2, LSM14B, FBLN1, STAMBP, KIAA0586, CTDSP1, RPS19, CARD14, KANSL2, ZNF84, NSMCE2, MIF4GD, ATP5PF, ARHGAP17, CAPN12, TMC7, MANBA, TNC, LTBP4, SMARCA4, FAM135A, CEP41, IGF2BP2, MST1R, DGKA, UQCC1, NABP2, NTMT1, BTD, DUSP11, STRADA, ATP5MK, SLC10A3, OTUB1, MRPS35, PCSK6, DNASE1L1, ILK, PLCXD1, TTC7B, LEPROT, MRPL48, H2AZ2, ETAA1, TMBIM6, BCAS3, ELOC, FXYD5, STOML1, BCL7B, MTA1, RCOR3, GIGYF2, BTN2A1, PHYKPL, DCAF4, FADS2, HYAL3, GOLT1B, ARHGEF28, DCAF17, ATP13A3, SIDT2, CEP290, SNRPD2, BMP1, B9D1, MRPL4, SERPINB6, TFG, HCCS, SNX14, ASNSD1, WDR53, TMEM218, WDR90, PTPRK, ARHGAP27, PEA15, BRCC3, TASOR, NMNAT1, CEP20, TMEM255A, ISOC2, CALD1, BBC3, SULF2, PRUNE1, UBE2D3, SLC2A9, TMEM170A, ESRP1, POMZP3, LSR, MCM8, PICALM, OCIAD1, CAPN15, SKA2, NR1H2, BCAT2, MPI, VEGFA, ASXL1, DNAAF2, CAP2, SCAMP4, POLR2H, THYN1, MYADM, ARHGEF9, STIL, MAX, CENPI, ZNF394, PPIP5K1, TRIP10, PIDD1, RAP1B, HAUS4, TMEM156, OSBPL7, COPZ1, NPIPA3, DIABLO, COX20, TEX264, STARD10, FAM222B, COMMD7, SH2B1, CIRBP, RPTOR, CAP1, NDUFB2, YIPF2, HYAL1, PDCD5, YY1AP1, LY6K, WDR27, SREBF2, MGAT1, MAGI3, GLT8D1, NDRG3, RMP24, TSPAN17, PITRM1, TMEM126B, NOMO2, RPS14, AKTIP, PCGF5, ZNF688, SMTN, LRP5, TPM1, BBS7, PCSK4, ZC2HC1C, CDK15, RBM6, COMMD5, RNF7, GTF2A2, DOCK5, PPP6C, NAGPA, LYSMD4, TCTN3, NIPA2, NAA38, IFTAP, SYNGR2, LYPD6B, ZKSCAN4, GRAMD2B, RITA1, SPATS2L, TAF12, BAG6, ANAPC11, AGTRAP, TIA1, DEPDC5, MARVELD3, CLTA, RAP1GAP, DAPP1, STEEP1, PIAS2, TMEM127, NBPF20, KANSL3, SLC9D1, COBL, TAOK2, RHNO1, ZNG1F, KLC1, PIGT, GEMIN2, AGPAT4, ARHGEF2, PHF20, CDKL1, C12orf76, CDKN1A, PHF8, FBXL3, PPIL3, HMCES, TBC1D8, TSLIG1, ELMO3, PRXL2A, SFPQ, NOXA1, DBNL, STX3, INTS11, FAM168B, ANKMY1, STAU2, USP33, METTL21A, SLC25A51, CHMP3, PIP5KL1, ADGRB2, MTRF1, TOMM40L, DBNDD2, SCMH1, NME4, PCCB, TRIM16, TBC1D3L, RNF167, CDK11A, TRAPPC6A, MVB12A, DRC12, YAF2, USP4, TRMT11, ZNF33A, RBM22, CHST15, NPIPA8, PRRC2A, NQO2, SP140L, MEGF8, SLC44A2, SEC13, CENPK, RNH1, ZNF232, PFDN5, C1orf210, NDUFS8, VPS29, TBC1D32, ABI1, SKIC8, NRGN, PPFIBP1, GPATCH2L, POLDIP3, DSCC1, TMEM254, NFS1, PPP1R26, IMMP1L, RBM28, ADA, DLG1, MCRIP2, TMEM116, TMEM259, ADARB1, DERL2, LENG8, PLEKHB2, IP6K2, DYNC1I2, FBXO32, PRKAR1B, MRE11, MIER1, ATP6V1D, OXLD1, ZNF875, PRR13, PDLIM2, NCBP2, SIK3, NAXD, ZBTB49, STYXL1, RBSN, PGAP2, OPN3, TEN1, APLP2, SNRPN, SPIN1, ZBTB46, IFT20, ZNF589, HOMER3, CCT3, ELOVL1, LARS2, PGAP3, ACD, CYP2S1, LIMCH1, MYL6, NPAS2, SLC37A3, TMEM175, PTK2, ZSCAN26, HSCB, PTMA, ZNF138, STPG1, IRX4, SLC39A11, LSM12, VCF2, AIFM2, ANKRD11, RNF19B, THOC5, NAT9, KXD1, DZIP3, TMOD4, SFI1, C6orf52, EHBP1, ZNF628, CCDC77, TSPO, RBCK1, ENTREP3, RER1, CTNND1, PACRGL, TLE2, QPCTL, DOK1, NLRC5, METTL23, GAS2L1, PTPA, DMTF1, BRD1, TRNT1, UBR7, DMTN, ZNF226, APTX, OPHN1, C11orf68, GANAB, RAB5C, COPS7A, HELLS, IL32, TRIP6, DCAF16, UBE2Q2, TMEM120B, LGALS3BP, CHMP2A, YBEY, PSRC1, HNRNPDL, MDFI, PPM1N, NOL4L, NELFE, GAK, P2RY6, GLMP, ASL, PTPN3, HYLS1, BSCL2, TACC2, STAT3, MEMO1, TMEM44, XYLT2, YAP1, UBTF, SHOX2, PLK4, MDC1, LAMP2, NARF, RNPC3, NBPF15, PTAR1, DALRD3, TXNRD2, CHMP7, ZNF710, PTGR2, PDCD6, S100A16, PRMT2, CTDNEP1, FBXO16, AK4, ZNF44, MAP3K8, APAF1, SH2D4A, DDR1, SMAGP, FANCI, PPP1R3F, BAX, AKAP11, DHRS4L2, POLD1, ADD3, TGIF1, ATP5F1A, BACE1, USP19, VCPKMT, INPP5J, VEZT, CSTF1, RWDD3, PMEPA1, POLR3E

Column: 41598_2025_8006_MOESM3_ESM.xlsx-Supplementary_Table_4-Symbol
Genes (8): STPG1, CDKN1A, P2RY6, TXNRD2, HELLS, MT1G, TBC1D32, ZNF44
